Paper: PMC10687033
Source: Rummagene, which extracts columns of genes from supplementary tables. Genes are given as human symbols even where the study used another organism, and not in the table's order.

Column: 41467_2023_43381_MOESM6_ESM.xlsx-Fig_3d-Gene
Caption: Source data
Genes (350): PPM1M CXCR3 FOXP3 ITGB1 B3GNT2 DUSP4 S1PR1 TMEM160 CMTM7 LY9 CD48 DTHD1 UBE2J2 APOC1 XBP1 ATXN2L RANBP1 PTPN4 APBB1IP HPCAL1 CD28 KLRB1 ICOS SYNGR2 PAG1 CX3CR1 KRT10 PLAC8 LITAF ADD3 EOMES ENO1 SPPL2A ID3 FLT3LG MT-ATP8 ISCU HSPB1 BIRC3 FGR HCST LTB SOD1 CASP1 CCDC85B TESPA1 GBP1 TNF FUS ZYX APMAP GZMK CHMP7 CD8A SLAMF1 GNLY YBX1 DGKA CXCR4 ARHGAP25 IL6ST STK17B HLA-C NICOL1 PIM2 SIRPG SOCS3 SEPTIN7 FAM174C RAC1 CALM3 CREM SLAMF6 SMCHD1 RGS1 ZNF683 LCP1 H2AZ2 ITGB2 TNFRSF18 TNFRSF9 H1-4 SURF1 SH2D2A GZMB CMTM3 CD47 PPM1G CHCHD10 KLRG1 SAMD3 NFKBIZ NCF4 HP TNFRSF25 KLF6 ZFP36 HLA-DQA2 GADD45GIP1 CST7 SPN KLRC4 MZT2A THEMIS TES TIMP1 TGFBR3 RPS26 ALB CORO1B ATP5F1D HSPA1A SEC62 PDE4D MYL12A ZBTB38 MAL TRAPPC5 MT-CO2 STAM FCRL6 METTL9 SRSF4 PLEK SLAMF7 FLNA PNPLA2 PITHD1 HSP90AB1 TPI1 CD27 CCR7 KDM5B SH2D1A CD3G FTH1 PTPRC CD82 SERP1 PBXIP1 RCAN3 CD40LG GLIPR1 APOE CAPG HSP90B1 FAAP20 SNX3 ANP32B SAT1 BIN2 RBM17 PSIP1 LYAR CTSB PCBP1 S100A11 KDELR2 PRELID1 KTN1 GZMM TPST2 CD8B ATP1A1 CCL4L2 NDUFV2 IFI6 TTC38 TXNDC17 CCNH LRRFIP1 FOS DPP7 TTC39C ARHGDIB PLAAT4 CYC1 CD59 ADGRE5 NR3C1 TSTD1 NCOR2 PYHIN1 PIM1 SPON2 MTCH1 MT-ND4L PTMS HMGN2 TMEM123 DNPH1 HMGN1 CMC1 CD4 RAB5IF GNB2 GIMAP7 HNRNPLL NDUFAF8 OASL APOA1 CLTB CALCOCO2 NKG7 RPS2 CLEC2B HDAC7 MZT2B TAGAP CALM1 KLRD1 CD7 RPS14 RCSD1 IRF1 PATL2 GNAS GIMAP4 TRAF1 PHLDA1 ADAR GAPDH PDCD2 LAG3 HSF1 TYMP RGCC MT-ND6 LTA PPP2R2B CCL5 MATK CISH AQP3 NOSIP PCBP2 GUK1 APOBEC3G H4C3 GRAP2 COX5A CTSW SLBP CD69 GZMH RNASET2 GZMA ADGRG1 PECAM1 PTGDR ADRB2 TXNIP CCR6 RAB11FIP1 ABI3 SYNE1 MAP2K3 PRF1 NFKBIA HAVCR2 LEF1 SPOCK2 GIMAP5 CD53 PRSS23 NDFIP1 MCUB FASLG C12orf75 F2R BZW1 SRSF9 CD300A YWHAH NHERF1 LIMS1 S1PR5 PKM MACF1 ANXA11 LAMP1 APOA2 PHTF2 CSF1 PDCD1 CRTAM APOC2 GSTP1 NT5C APOC3 CCL4 TIGIT ITGAE AOAH RAP1B COTL1 TNFRSF1B ACP5 TCF7 SUSD3 UTRN XRCC6 CD99 ZEB2 STUB1 SHARPIN IFNAR2 LGALS3 TPT1 IGFLR1 EIF5A LYSMD2 TNFRSF4 ARF5 MT-ND3 SNAP47 SERPINA1 SYTL3 BATF C1orf21 MAPKAPK3 PIK3IP1 GALM HLA-DPB1 RCN2 RAB37 P4HB FKBP1A TMEM14C NDUFB1 RBPJ CTLA4 XCL2 TBC1D4 FGFBP2 RESF1 FCGR3A MT-ATP6 JAK1 KLRK1 ANXA1 C1QBP ITM2B ARID5B NAMPT TMED3 FOSB PARP8 STOM SOCS1

Column: 41467_2023_43381_MOESM4_ESM.xlsx-Suppl_Dataset_1-Unnamed_1
Caption: living cells was counted using a LUNA automated cell counter (Logos Biosystems). Up to **1**  Supplementary Dataset 1
Genes (107): NRP1 SIGLEC7 CD70 CD27 HAVCR2 CD7 ICOS CR2 NCAM1 TNFRSF9 CD58 NCR2 KIT THBD IL3RA SDC1 CD24 CD82 FAS SIGLEC1 ITGB2 CD244 CD28 TNFRSF18 LAG3 CD80 MRC1 IL4R CCR7 CD14 CD47 CLEC12A CLEC4C CD5 BTLA TNFRSF17 PDCD1LG2 LAMP1 CCR6 CCR5 KLRB1 FUT4 PTGDR2 CD163 CD52 PROM1 CEACAM8 CD81 TNFRSF4 PDCD1 CD83 KLRG1 PECAM1 KLRD1 SLAMF7 MME TIGIT ITGAE PTPRC ITGB1 TFRC FCGR1A CD38 CD22 ICAM1 CR1 CD2 CD96 CD226 TNFRSF14 IL2RB DPP4 CD40 IL7R TNFRSF13C NCR1 NT5E KLRK1 CD69 NCR3 CD36 FCER2 CD4 CXCR4 CD274 CXCR5 ENTPD1 CD40LG XCR1 CD86 THY1 CD33 CD48 CTLA4 CXCR3 B3GAT1 TNFRSF8 NECTIN2 CX3CR1 PVR CD19 SELL ITGA6 TNFSF11 CCR4 CD8A CD44

Column: 41467_2023_43381_MOESM4_ESM.xlsx-Suppl_Dataset_1-Unnamed_3
Caption: living cells was counted using a LUNA automated cell counter (Logos Biosystems). Up to **1**  Supplementary Dataset 1
Genes (130): CD86 MRC1 CD1A NRP1 CD44 CEACAM1 PECAM1 IL2RA CCDC158 CD96 TNFRSF9 ITGB2 CCR7 CLEC4C ITGAX CCR6 SLC3A2 CCR4 CD52 TNFRSF17 IL3RA FCGR3A PDCD1LG2 KLRK1 CD1C PDPN NT5E CD40 B2M ITGAM KIR3DL1 FUT4 THY1 CD33 CTLA4 CR1 CD36 ITGB1 VTCN1 CD163 CD1D PTGDR2 ICAM1 HAVCR2 CCR5 CD58 ENTPD1 NCAM1 TNFRSF8 CD244 CLEC12A IL2RB IL7R TNFSF11 TIGIT CD7 CD83 CD5 CXCR3 MS4A1 ITGAL KLRG1 CD80 SLAMF7 KLRB1 CD69 B3GAT1 NCR1 SIGLEC7 CD27 CD4 CD22 ITGA6 NECTIN2 MME CD47 CD81 CR2 XCR1 TNFRSF13C FCER1A FCGR2A KIT PDCD1 CD40LG CD48 LAG3 CD19 NCR2 KLRD1 EPCAM NCR3 ICOS FCGR1A THBD PROM1 FCER2 CD79B TNFRSF18 IL4R CD82 CD70 CEACAM8 CD24 CXCR4 CD14 TNFRSF14 SIGLEC1 PVR KIR2DL5A PTPRC TNFRSF4 CD8A LAMP1 IGL DPP4 CXCR5 SDC1 SELL CD226 LILRB1 FAS TFRC BTLA CX3CR1 CD2 ITGAE CD38 ITGA4 CD28
